Paper: PMC4914334
Source: Rummagene, which extracts columns of genes from supplementary tables. Genes are given as human symbols even where the study used another organism, and not in the table's order.

Column: oncotarget-07-12951.nxml--Gene_Symbol
Caption: clinical activity, we performed gene expression profile analysis of the Nutlin-3a sensitive cell lines BV-**1**  The table reported differentially expressed genes between control (DMSO) and BV-173 and SUP-B15 sensitive cells treated with 2 μM of Nutlin-3a for 24 hoursBMI-1GAS41H2AFZH1FXSETD1ATBL1XR1SUPT3H
Genes (6): H1-10, H2AZ1, SETD1A, SUPT3H, TBL1XR1, YEATS4
